Paper: PMC9888242
Gene lists read by software from the paper's tables and supplementary files (Rummagene). Names were converted to human gene symbols, whatever the organism studied; row order is not kept.

Column: Table_2.xlsx-Table-S2-Unnamed_1
Caption: Click here for additional data file
Genes (556): RRAGD, SIAH2, SCARB1, IFNA10, CCL3, IL1R1, IL22, TNFRSF10D, CCL20, DUSP1, MYH9, LALBA, XCL1, HEXA, CD2, IL17RD, CCL13, CAVIN3, TNFRSF19, IFNAR2, IL7R, AK4, SLC6A6, TNFRSF10C, ITGA2, IFNA14, DTNA, GAA, GCNT2, IFNK, KLF7, CCL18, CX3CR1, HACL2, HLA-DPB1, ISG15, IL18BP, GNLY, CCR1, AMPD3, HLA-DQB2, IL22RA2, CCL3L1, TNFRSF11A, TIPARP, NDST1, IL4R, HMOX1, TNFSF10, ILKAP, PLA2G2D, CD160, ENO1, IL10RB, AIM2, IL18, CCL24, IL20RB, IL17REL, TNFRSF11B, CCRL2, CXCR1, IFITM3, PFKP, TGM2, CCR6, CCL4L1, HLA-A, P4HA1, IFIT1, HHLA2, PPFIA4, HLA-F, IL12B, IL7, PHKG1, RORA, IDS, CD27, HLA-DRB1, TPD52, IL17F, SLC2A3, TGFBI, TNFRSF17, TIGIT, GPC3, PLA2G2A, IL4, ALDOA, IL36R, TNFAIP8, ETS1, IL6ST, EXT1, IGFBP1, PDGFB, GAPDH, IRF1, EDN2, SLC37A4, CXCL12, LAG3, UGP2, IL10, MXI1, IL2RA, CCL23, OAS3, IL9R, HLA-DQB1, TIPE2, B3GALT6, HLA-B, BTG1, HLA-DPA1, GRHPR, IL21, CCR3, TNFRSF1B, TGFB1I1, CSF1, CXCL9, CXCL10, TNFAIP3, CD8B, TGFBR1, HLA-DMA, TNFRSF10B, CCL15, PGAM2, SLC25A1, TAP1, IL22RA1, NOX1, CCND1, NFIL3, MAP3K1, IL12RB2, IER3, GZMB, KLHL24, TNFRSF4, IL23R, GYS1, IL5, SLAMF1, F3, CD14, BMP8A, IL34, CXCL2, ALDOC, LXN, EPOR, ZFP36, BMPR2, CHST3, CD274, LDHC, ICOSLG, IL15RA, ANXA1, JMJD6, IFNA7, MT1E, NOCT, TNFRSF9, IFNA8, ADM, CCL22, S100A4, IL2RB, TGFBR3, VTCN1, CXCR4, IFNGR1, MAFF, MMP7, SELP, IFNW1, GAPDHS, LDHA, IL18RAP, CCL8, PTGES, COL5A1, STBD1, CDKN1A, TNFSF9, PFKL, SAP30, CCL21, TNFSF12-TNFSF13, BMP4, IL11, ANGPTL4, MX1, PRF1, SDC2, IL17RA, DCN, GBE1, CCL4, IL16, BMP1, BMP3, CCL27, IL17C, CXCR5, BRS3, IL38, CD40, SLC2A1, SDC3, ADORA2A, CD244, IL18R1, SLC2A5, TNFSF4, CCL7, IL37, CCL3L3, IL2, IL12RB1, CDKN1C, IFNL2, CD226, CSF2, TNFSF11, ISG20, BMP2K, BTNL2, TGFB1, KDELR3, TNFRSF25, ANKZF1, IL1A, IL17D, CD200, LAIR1, STC1, IFNG, IFNA21, PNRC1, AHR, HSPA5, IL26, TPO, LOX, CDKN1B, TNFRSF18, PPARG, ALDOB, TNFSF15, TNFRSF13B, CCL5, P4HA2, CXCR2, CCN1, HAS1, BTLA, TNFRSF6B, VIM, IFNA5, IRF7, IRS2, VHL, PDK3, CSF3, IL5RA, CSF3R, TNFRSF10A, IL36RN, MT2A, CP, CD48, WSB1, PDCD1LG2, HK1, CTLA4, TNFRSF8, BMPER, EFNA1, IDO1, KIR3DL1, IL13RA2, PKP1, HFE, BMP7, ILF3, ILF2, IL6R, SDC4, PLAUR, ACKR3, PLAT, HLA-E, ICOS, FAM162A, PPARGC1A, TPBG, NAGK, IFNAR1, CHST2, GCK, IL19, IL27RA, TIRAP, FOSL2, BST2, IL12A, OAS2, RSAD2, PGM2, IFNLR1, STAT1, IL24, TNFRSF1A, BGN, ADORA2B, IFNL1, CXCR6, IL33R, CXCL1, BMP15, CX3CL1, IFNL3, CCR8, IFNA13, SERPINE1, ICAM1, IFIT3, GPI, NRP1, CD44, CCR4, VEGFA, FOS, CCL26, BMP5, TGFB2, TNFRSF13C, XPNPEP1, MX2, CD276, PLAC8, BMP8B, AKAP12, HLA-DOA, JUN, CCR2, TGFA, CXCL8, HLA-DRB5, IL25, CSF2RB, HAVCR2, PRDX5, PLIN2, FBP1, CCR9, HLA-C, NDST2, CXCL14, CCR5, ATP7A, TNFSF14, CXCL5, HLA-DQA2, PGF, GPC1, INHA, GPC4, KLF6, TNFAIP1, IL3RA, IL1RN, TGFBRAP1, TBX21, NCAN, BLNK, IGFBP3, IL20RA, ATF3, IL10RA, SELENBP1, PTGS2, EFNA3, XCL2, TNFRSF12A, PPP1R3C, TGFB3, IL33, HLA-DQA1, CSF1R, RETNLB, IFNA2, CD70, IL17RC, NDRG1, IL27, ERO1A, IL17B, TNFSF13, IL23A, ERRFI1, TMEM45A, PYGM, GZMA, TNFRSF14, PDK1, CCN5, PGM1, CXCL16, HLA-DOB, BCL2, LGALS9, CAV1, IL13RA1, IL2RG, OAS1, ZNF292, NEDD4L, TNF, CD19, TNFSF18, MIF, CCL1, IL4I1, CAVIN1, IL32, SULT2B1, BMPR1A, HOXB9, CCL28, IFNA16, TLR2, CSF2RA, HDLBP, IL20, IL1B, CCL2, HLA-G, CD28, GLRX, CD86, KDM3A, CCL14, BHLHE40, VSIR, DDX4, CXCL3, IFNGR2, BMP6, TNFRSF21, CCNG2, ILDR1, NR3C1, IDO2, DDIT4, KIF5A, PFKFB3, CXCL13, IFNB1, HLA-DRA, TMIGD2, PGK1, VLDLR, NECTIN3, IL1RAPL1, DDIT3, IL21R, CA12, IL36G, PDCD1, HK2, ENO2, TNFSF12, IL11RA, IL1R2, HLA-DMB, PAM, BMP10, IFNA1, TGFBR2, IL13, CSRP2, TES, EGFR, LARGE1, IL36A, TPST2, TPI1, IL17RB, CCR7, STC2, BMPR1B, RBPJ, IL15, HS3ST1, PCK1, IFNA4, CXCL11, CD200R1, CCR10, PIM1, CCL25, REL, CXCR3, IFNA17, IL17RE, TNFAIP6, GPR146, IL1RAP, CXCL17, PKLR, ILDR2, ILK, CD80, IFNE, ENO3, CASP6, B4GALNT2, CCL11, CCL17, PRKCA, SRPX, CD40LG, BMP2, TNFSF8, CCN2, TKTL1, FOXO3, IL36B, IL31RA, LGMN, EPO, ANXA2, DPYSL4, IFIT2, B2M, IL6, IL1RAPL2, TIPE1, PPP1R15A, CXCL6, IL3, BNIP3L, TNFSF13B, CITED2, GALK1, TIPE3, BCAN, CCL16, CD58

Column: Table_1.xlsx-Table-S1-Unnamed_1
Caption: of interest were identified by correlation analysis (|cor|>0.4), details of which are provided in **Table S1**  Click here for additional data file
Genes (855): LY6G5B, SNX10, IL1B, TESPA1, IL10, SASH3, ZNF554, CTLA4, SPAG8, AKAP5, GCNA, MBIP, IL27, APOBEC3G, SERPINI2, CNTD1, ZNF491, TRMT10B, FAM78A, ADGRG5, GZMK, TPK1, ABCA5, PLEKHO2, CD28, TBX19, LRRC25, NCR1, PML, NCKAP1L, IFIT2, TMEM273, GPR155, SPDYA, ETV7, LY75, HCK, PTPN7, ENGASE, NLRP3, FLI1, PATL2, PTPN22, PRRT2, IFI30, GIMAP2, LEAP2, SCIMP, COLQ, HIP1, PLA2G4B, CLEC7A, C1QA, ITGA4, SAXO4, SP140, BTLA, C6orf163, CLEC4A, CEP85L, CXCL10, KIR2DL4, LAIR1, ITK, GRIP2, RGN, JAML, CSF1R, ITGAM, HNRNPH1, ARHGAP30, TBC1D10C, TMIGD2, RAP2C, PLGLB1, ACOD1, ARHGEF6, SLFN14, ABCD2, RGS1, SLC25A34, CATSPERE, ATP8B4, BATF2, C1orf54, CPO, CIITA, LRIG2, CALHM6, ENTREP1, GABRR2, ZNF683, CD3D, SARM1, LYPD5, LCNL1, LRRC75B, LENG8, SLC31A2, ANKS3, FGL2, CXCR4, CLEC12A, HLA-DMB, SUGP2, SLC12A3, CCDC39, AIM2, IFI44L, LRP2BP, ZBP1, PRF1, TASL, MPEG1, UBD, PTPRC, ANKRD10, C11orf21, ZNF589, PSTPIP2, PARP12, ZMAT1, KCNAB3, P2RY10, CD69, ACAD8, IFFO1, CLHC1, STAC3, ITPRIPL1, SALL2, C1orf162, TMPRSS2, PDZD4, PTCH2, GPR183, REV1, NAIP, LRRC8C, UBASH3A, ARGLU1, NMI, MYOZ1, TFEC, TTC14, FCER1G, IL11RA, CFAP70, DOCK10, SLA, AGAP2, CD4, FAM184A, P2RY13, ZNF354B, ADAM19, SPN, FHL1, BHLHE41, CD200R1, LAT2, CXCR3, LST1, WDR91, KLRB1, MYO15A, NPIPB3, RSRP1, GPRASP1, SP110, ZNF512, EBI3, TNIP3, PLA2G4C, KLKB1, EPB42, DNHD1, CD14, ZNF700, CXCL11, FAM229A, TAS2R10, ATP13A4, HPS5, SRGN, BCL2A1, MATK, CIRBP, MASP2, CD48, CAPN3, SEC31B, ARHGAP25, MAPK10, CACNB1, EPSTI1, IL21, CD70, PTPRO, ATG16L2, IL2RA, SH2D1A, LPXN, IFIT3, SLC26A5, KLRC3, NCF4, HLA-DRA, ARHGEF17, ADGRF5, CXCR6, CLEC4E, POU6F1, GNGT2, HID1, BCLAF3, ARHGEF3, SLC7A7, ZC3H12D, LCP1, IL32, FCGR2B, C3AR1, IL4I1, ARRDC5, KLHDC1, MAF, B2M, IL12RB1, STAMBPL1, MSANTD2, CCL3, MSS51, FCGR1A, HIVEP3, IL7, LPAR6, GBP2, SLC9C1, PLSCR1, DAPP1, IL2RG, IKZF1, EFCAB13, TRPV2, TXK, GNB4, AIF1, SPI1, ZMYM6, SIT1, CDK3, NLGN3, TDRD10, PARP9, FCGR3A, PLA2G2D, JAK3, SAMD3, TMEM229B, BTN3A1, TSPOAP1, GBP5, DDX60, FOXP3, JMJD7-PLA2G4B, SGTB, LUC7L3, CCDC66, GPR171, MS4A4A, NLRC4, RARRES1, HSD11B1, SLA2, WIPF1, SLC9A9, CMYA5, NCK1, CD247, CCDC180, ZNF362, STAT1, RAC2, HCST, RAB8B, IL9R, DSE, HPX, SLAMF7, IRF1, C16orf54, NEIL1, SNX20, NBPF12, HS3ST3B1, NICN1, SCN11A, ZNF83, FCRL6, EFR3B, GPR65, FAM193B, CD40, TRIM52, TLR10, ZNF846, ZNF337, CD8B, IRF8, PSMB8, CD74, GZMA, TTC24, SAMD9, TTC21A, KLRC4-KLRK1, KBTBD8, FGF2, ABI3, CCR4, GOLGA6L9, IKBKB, OAS2, CD6, SOD2, TAGAP, TIA1, HSD17B3, PRKCB, CD300A, TRPS1, TIFA, ANKRD44, CENATAC, PLXNC1, PLEKHH2, ATG7, TIPE2, GFI1, CORO1A, PIP4K2A, MDM4, GNLY, CD180, ZBTB32, CYTH4, RBM44, CXCL13, ZNF101, NCF1, HLA-E, ZNF224, CLK1, TBX21, RTP4, PTGDR, CXCL9, BCL11B, FAM221B, SCUBE3, SHE, STIMATE-MUSTN1, CD2, UBE2L6, TMEM140, ECHDC2, PDCD1LG2, CD37, SERPINB9, ELMOD3, TAP1, ARHGAP20, ZNF80, KLRK1, TCAF2, CD84, AMY2B, PIK3R5, ALPK1, AVIL, ARHGAP9, DNAH1, ABCA10, DPF3, IL16, ARR3, JAK2, STK10, ACCS, TLR4, RUBCNL, HLA-DOA, SSTR3, IL18RAP, FPR3, CD163, IRAG2, TECTA, TNFAIP8, UBA7, CST7, CCL4, PPP2R2B, MMP15, SRSF11, ANKHD1-EIF4EBP3, OASL, ICOS, DOP1A, PNISR, N4BP2L1, TSPYL2, MEGF11, NLRC5, CUBN, AOAH, GBP4, CYP4Z1, TNFSF8, IL18BP, RESF1, ZNF493, AP4B1, ZNF804A, TLR1, GRIN3A, STARD9, WAS, ZNF267, CCNL2, SLC6A16, GDF11, SRSF5, MSR1, CSF2RB, PHKG1, TRIM66, MAP4K1, CYP4F22, CCL5, CTSS, HLF, PSME1, ADGRL2, CLEC2D, DCDC2B, RASSF4, ARPC4-TTLL3, ZNF345, GSTP1, KLHL6, APOBEC3H, NLRP1, GLIPR2, OFD1, KCNJ10, GPR82, CD3E, SIGLEC1, CD53, TNFRSF9, BTN2A2, GPR18, WNT2B, ACAP1, PSME2, IL21R, PJVK, OGT, CLEC4D, TAP2, MCOLN2, RELT, CCDC159, TRAT1, BTN3A2, HAVCR2, FUT7, SYNE3, ATP13A5, LAG3, CSAD, JAZF1, LCP2, PLEK, RABL2A, CRYGS, CASP5, IFIH1, EMP3, HLA-DOB, GPC4, CASP1, TNFSF13B, SLC9A5, SLAMF1, TNFAIP3, CCNL1, FGF17, GPR174, C1QB, SFI1, NKTR, MROH7, PLEKHO1, EZH1, APBB3, CD86, CYSLTR2, CD80, LILRA6, GRAP2, APOL4, PPP1R16B, TLR8, ZAP70, RCSD1, LHX4, MS4A6A, RIC3, SIGLEC10, SIGLEC14, TSSK4, BMAL2, RGL4, PHYKPL, COL21A1, TIGIT, RUFY4, MDFIC, ANKRD33B, TRAF3IP3, CCR8, LCK, CCDC14, ITGAX, ZNF44, CCDC146, DLEC1, TICAM2, TNNI3K, NPHP3, LILRB2, MPP1, ANKRD23, PIK3CD, IL15RA, CRTAM, MICB, CCR2, OPTN, IL12RB2, KLRD1, MCUB, RNASE6, FPR1, PSTPIP1, GZMB, SUCNR1, FPGT-TNNI3K, FGR, ITGB7, VAMP1, CD33, MYH3, LRRC39, AP1S2, IL7R, GMFG, APBB1, NKG7, APOBEC3D, ADAMDEC1, ETS1, RASAL3, PIK3CG, SELPLG, MNDA, NCR3, CA3, SLC15A3, GGA2, CAMK4, TRIM21, KLRC1, PTAFR, ASB2, FAS, CMKLR1, ZNF682, NFAM1, STRADA, ARMCX4, STX11, SLC1A3, XCL2, CDRT4, RTN1, UBAP1L, RSKR, CFAP44, EOMES, PLEKHA2, ERAP1, LCAT, ZNF546, CD3G, CCL8, ZNF333, NLRC3, TAPT1, CD274, CD8A, THEMIS, SLAMF8, GARIN1A, RIGI, TRAF1, GIMAP7, GIMAP4, MYSM1, TUBGCP6, HLA-DQA1, SLC25A29, TIFAB, GIMAP5, YJEFN3, LILRA1, PTGER4, NIPSNAP3B, SP100, HAPLN3, FERMT3, CCDC71L, SCLT1, CLNK, IGSF6, CCR1, SIRPB2, HLA-B, PSMB10, KPNA5, CHAD, ZRANB2, UBA6, FYB1, MRNIP, PARVG, CCDC30, LHFPL2, SUSD4, ARHGEF19, CARD16, CD1D, TRIM22, MSL3, GZMH, SH2D1B, NPL, IFNG, MILR1, DOCK2, SIGLEC9, PARP15, RHOH, TLR7, LUC7L, IKZF3, SELL, TRIM69, ZNF540, CD5, PIK3AP1, ARHGAP15, GBP3, RSAD2, TPH1, HLA-DPA1, CYTIP, ESYT3, BMP2K, FGD2, DDX60L, DDX5, IFI35, STK4, FAM227A, IL18R1, SAMSN1, DDX17, ALDH8A1, GIMAP6, PDCD1, GLIPR1, LTB4R2, LAT, CMPK2, SLC25A27, GPR34, CLEC2B, IL26, CCL4L1, MEFV, PARP14, APOL6, SLAMF6, P2RX7, RBM6, DOCK11, CYBB, LILRB4, HLA-DPB1, VNN2, FAM13B, SLFN12L, ZGLP1, GNG2, CLEC6A, CD226, POLN, SNX15, EML6, CCR5, GPR141, SCML4, TSSK3, ZBED5, RGS18, GPR84, GATA3, GTF2IRD2, EVI2A, LOC102724197, UCP3, SAMD9L, FNBP1, NPIPA1, CXorf65, PLIN1, INTS6L, KHDRBS2, RBM5, EVI2B, WDR27, MYO1F, LRIT3, HLA-F, NCF2, L3MBTL1, IMPG1, KCNIP2, CD244, TNFRSF8, PRCD, RUNX3, MS4A4E, IFI44, BIRC3, APOL3, IDO1, PSMB9, OR52N4, C1QC, SPATA6, HK3, C2orf66, C5orf58, SZT2, CLEC4F, CD96, LILRB1, SIRPG, ITGAL, ZFP92, CD52, CD40LG, DOK2, KLRC4, FCRL3, ZNF431, GABRE, ZEB2, NME8, C9orf72, GOLGA8N, N4BP2L2, IL2RB, SH2B3, ST8SIA4, PYHIN1, IL10RA, ZBED2, KMO, RNPC3, CD72, STAT4, LAPTM5, BTN3A3, FLT3LG, RAB33A, CARD8, GAB3, GIMAP1, MYO18A, CAV1, SH2D2A, DOCK8, CLK4, CYLD, NABP1, SPMIP8, INPP5B, PTK7, UHRF2, GNRH1, FCGR2A, CLEC10A, MAFB, TNFAIP2, CDKL3, ZNF831, HLA-C, TTLL3, APBB1IP, LILRB3, ANKK1, BIN2, PLAAT4, LAP3, GBP1, SEMA6D, TNFSF4, GSTM2, FASLG, SAMHD1, HTR7, TERB1, XAF1, CARF, LTA, BCO2, SLC8A1, TLR6, APOL2, KLHDC7B, WARS1, CR1L, BTK, SMCO2, STK17A, STAT5A, GABBR1, CCDC88A, IFI16

Column: Table_3.xlsx-Table-S3-Table-S3_The_Coefficient_of_the_Risk_Factor
Caption: Click here for additional data file
Genes (10): CD74, CD200R1, CCR2, CATSPERE, ZNF682, BTN2A2, EMP3, BMAL2, BIRC3, NMI
